Paper: PMC7823931
Source: Rummagene, which extracts columns of genes from supplementary tables. Genes are given as human symbols even where the study used another organism, and not in the table's order.

Column: jpm-11-00011.nxml--GENE
Caption: those that underwent both TRS and myDNA genotyping (for a total of 592 SNPS), **Table 2**  Differences found between genes shared in the TRS and myDNA datasetsCYP2C19CYP2C9CYP2D6CYP3A4SLCO1B1
Genes (5): CYP2C19, CYP2C9, CYP2D6, CYP3A4, SLCO1B1
